Paper: PMC12398038
Source: Rummagene, which extracts columns of genes from supplementary tables. Genes are given as human symbols even where the study used another organism, and not in the table's order.

Column: 13046_2025_3506_MOESM1_ESM.docx-0-Gene_name
Genes (13): ABCG2 ALDH1A1 ATG5 E2F1 KRAS MAP1LC3B NANOG NES POU5F1 PROM1 SQSTM1 TBP TP53
